Gene lists read by software from the paper's tables and supplementary files (Rummagene). Names were converted to human gene symbols, whatever the organism studied; row order is not kept.

Genes (40): ADAM12, ANLN, BLID, CCND1, CD274, CEACAM5, CTNNB1, CXCR1, E2F1, EZH2, FOSB, GNG7, HHIP, HMGA1, HMGA2, HOXC6, IRS2, ITGB1, LRP8, MAP2K7, METTL4, OAS2, OTX1, PAK2, PDCD4, POU2F1, RHOT1, RHOXF2, SERPINE1, SIX1, SLC7A11, TM4SF1, TRIM29, TRPM2, TUFT1, VAMP7, VCAM1, VIM, XPR1, YTHDF1
Column: v1.xml-Table_2-Signaling_pathway_targets

Paper: PMC13655720
